Paper: PMC7462281 (part 1 of 2)
Gene lists read by software from the paper's tables and supplementary files (Rummagene). Names were converted to human gene symbols, whatever the organism studied; row order is not kept.

Column: pgen.1008934.s008.xlsx-S4-Unnamed_2
Caption: **S4 Data**  Posterior probability for co-localization of genetic signals underlying two eGenes.(XLSX)  Click here for additional data file
Genes (244): ABCF1, ACTL6B, AGAP4, AGAP9, ALDH2, ALDOC, ANKLE2, ANKRD18A, AP3B2, ARHGAP27, ARHGEF35, ARHGEF5, ARL17A, ARL17B, AS3MT, ATF6B, AZGP1, BORCS7, BSPH1, BTN2A1, BTN3A2, C15orf40, C1orf50, C4A, C6orf136, CABP5, CACNA1D, CALB2, CAMKV, CCDC163, CD14, CDC25A, CDRT4, CHRFAM7A, CLEC18A, CLEC18C, CORO1B, CRHR1, CSNK1E, CTSF, CYB5R2, CYP21A2, CYP2D6, CYP2E1, CYP2W1, CYP4F11, DDTL, DDX42, DEMA1, DHX16, DNTTIP1, DOCK8, EIF2AK1, ELSPBP1, ENTPD5, ERV3-1, EXOSC6, FAM153A, FAM193B, FAN1, FBLN7, FOLH1, FTSJ3, GARIN1A, GATC, GLYCTK, GMPPB, GNL3, GOLGA6L10, GOLGA6L4, GOLGA6L9, GOLGA8H, GOLGA8N, GOLGA8O, GOLGA8R, GSTM1, GSTM3, GSTM4, GSTP1, GSTT2B, GTF2H2, GTF2H2C, H2BC15, HAUS4, HLA-A, HLA-C, HLA-DMA, HLA-DMB, HLA-DOB, HLA-DPB1, HLA-DQA1, HLA-DQA2, HLA-DQB1, HLA-DRB1, HLA-DRB5, HYAL3, IFIT1, IFIT5, IHO1, IL17RA, ITIH4, KANSL1, KCNN4, KIF25, KNOP1, LINC02798, LRRC23, LRRC37A, LRRC37A2, LRRC61, LY6G5C, LYPD5, MAPDA, MAPKAPK5, MARCHF8, MICA, MINDY4B, MMP2, MTG1, MUC20, MYO15A, NAGA, NAIP, NBPF26, NDUFV1, NEIL2, NEK4, NME6, NMUR1, NOMO3, NOTCH2NLR, NPIPA1, NPIPA2, NPIPA3, NPIPA5, NPIPB12, NPIPB13, NSUN4, NUTM2B, NUTM2E, OCLN, OR2I1, OR7D2, OVCH2, PCDHA10, PCDHA11, PCDHA12, PCDHA13, PCDHA8, PCDHA9, PCDHB11, PCDHB16, PCDHB8, PCDHGB4, PCOLCE, PIGS, PILRA, PILRB, PLA2G6, PLGLB1, PLGLB2, POFUT2, POMZP3, PPIC, PRDM6, PRH1, PRR4, PTAFR, PTGR2, RBM6, RFT1, RNF39, RPS23, RPS26, RRN3, SENP7, SERF1A, SERF1B, SH2B3, SLC22A5, SLC25A20, SLC35E2B, SLC68A1, SMDT1, SMN2, SNX21, SPATC1L, SPSB2, SRGAP2C, SRSF9, STAG3, STIMATE-MUSTN1, STRC, SUOX, SVBP, TAF1L, TAOK2, TAP2, TBC1D3, TBC1D3D, TBC1D3L, TBX6, TCF19, TEKT3, TFR2, TLCD3B, TOP3A, TRIM26, TRIM4, TVP23C, TVP23C-CDRT4, TYW1, UPK3BL1, USP6, VN1R1, WBP2NL, WDR55, WFDC10B, WFDC3, ZCWPW1, ZDHHC24, ZFP14, ZNF132, ZNF146, ZNF177, ZNF232, ZNF266, ZNF273, ZNF304, ZNF417, ZNF419, ZNF529, ZNF548, ZNF584, ZNF585B, ZNF587, ZNF589, ZNF613, ZNG1A, ZP3, ZSCAN16, ZSCAN23, ZSCAN26, ZSCAN31

Column: pgen.1008934.s008.xlsx-S4-Unnamed_3
Caption: **S4 Data**  Posterior probability for co-localization of genetic signals underlying two eGenes.(XLSX)  Click here for additional data file
Genes (243): ABCF1, ACTL6B, AGAP4, AGAP9, ALDH2, ALDOC, ANKLE2, ANKRD18A, AP3B2, ARHGAP27, ARHGEF35, ARHGEF5, ARL17A, ARL17B, AS3MT, ATF6B, AZGP1, BOLA2-SMG1P6, BORCS7, BSPH1, BTN2A1, BTN3A2, C15orf40, C1orf50, C4A, C6orf136, CABP5, CACNA1D, CALB2, CAMKV, CCDC163, CD14, CDC25A, CDRT4, CHRFAM7A, CLEC18A, CLEC18C, CORO1B, CRHR1, CSNK1E, CTSF, CYB5R2, CYP21A2, CYP2D6, CYP2D7, CYP2E1, CYP2W1, CYP4F11, DDTL, DDX42, DEMA1, DHX16, DNTTIP1, DOCK8, EIF2AK1, ENTPD5, ERV3-1, EXOSC6, FAM153A, FAM193B, FAN1, FBLN7, FOLH1, FTSJ3, GARIN1A, GATC, GLYCTK, GMPPB, GNL3, GOLGA6L10, GOLGA6L4, GOLGA6L9, GOLGA8H, GOLGA8N, GOLGA8O, GOLGA8R, GSTM1, GSTM3, GSTM4, GSTP1, GSTT2B, GTF2H2, GTF2H2C, H2BC15, HAUS4, HFE, HLA-A, HLA-C, HLA-DMA, HLA-DMB, HLA-DOB, HLA-DPB1, HLA-DQA1, HLA-DQA2, HLA-DQB1, HLA-DRB1, HLA-DRB5, HYAL3, IFIT1, IFIT5, IHO1, IL17RA, ITIH4, KANSL1, KCNN4, KIF25, KNOP1, LRRC23, LRRC37A, LRRC37A2, LRRC61, LY6G5C, LYPD5, MAPDA, MAPKAPK5, MARCHF8, MICA, MINDY4B, MMP2, MTG1, MUC20, MYO15A, NAGA, NAIP, NBPF26, NDUFV1, NEIL2, NEK4, NME6, NMUR1, NOMO3, NPIPA1, NPIPA2, NPIPA3, NPIPA5, NPIPB12, NPIPB13, NSUN4, NUTM2B, NUTM2E, OCLN, OR2I1, OR7D2, OVCH2, PCDHA10, PCDHA11, PCDHA12, PCDHA13, PCDHA8, PCDHA9, PCDHB11, PCDHB16, PCDHB8, PCDHGB4, PCOLCE, PIGS, PILRA, PILRB, PLA2G6, PLGLB1, PLGLB2, PMS2, POFUT2, POMZP3, PPIC, PRDM6, PRH1, PRR4, PTAFR, PTGR2, RBM6, RFT1, RNF39, RPS23, RPS26, RRN3, SENP7, SERF1A, SERF1B, SH2B3, SLC22A5, SLC25A20, SLC35E2B, SLC68A1, SMDT1, SMN2, SNX21, SPATC1L, SPSB2, SRGAP2C, SRSF9, STAG3, STIMATE-MUSTN1, STRC, SUOX, SVBP, TAF1L, TAOK2, TAP2, TBC1D3, TBC1D3D, TBC1D3L, TBX6, TCF19, TEKT3, TFR2, TLCD3B, TOP3A, TRIM26, TRIM4, TVP23C, TVP23C-CDRT4, TYW1, UPK3BL1, USP6, VN1R1, WBP2NL, WDR55, WFDC10B, WFDC3, ZCWPW1, ZDHHC24, ZFP14, ZNF132, ZNF146, ZNF177, ZNF232, ZNF266, ZNF417, ZNF419, ZNF529, ZNF548, ZNF584, ZNF585B, ZNF587, ZNF589, ZNF613, ZNG1A, ZP3, ZSCAN16, ZSCAN23, ZSCAN26, ZSCAN31

Column: pgen.1008934.s008.xlsx-S4-Unnamed_4
Caption: **S4 Data**  Posterior probability for co-localization of genetic signals underlying two eGenes.(XLSX)  Click here for additional data file
Genes (241): A2M, ABCC6, ABCF1, ABHD12, ACOT8, ACTL6B, AGAP4, AGBL2, ALDH2, ALDOC, ANKLE2, ANKRD18A, AP3B2, ARHGAP27, ARHGEF5, ARL17A, ARL17B, AS3MT, ATF6B, ATG10, ATP5IF1, AZGP1, BORCS7, BSPH1, BTN2A1, BTN3A2, C15orf40, C1orf50, C4A, C6orf136, CABP5, CACNA1D, CALB2, CAMKV, CD14, CDC25A, CDRT4, CFAP119, CHRFAM7A, CLEC18A, CLEC18C, CLRN1, COG4, CORO1B, COX19, CRHR1, CSNK1E, CTSF, CYP17A1, CYP21A2, CYP2D6, CYP4F12, DDT, DDTL, DDX42, DHX16, DNTTIP1, E2F3, ERBB3, FAAH, FAM193B, FAN1, GARIN1A, GLYCTK, GMPPB, GNL3, GOLGA6L4, GOLGA6L9, GOLGA8K, GOLGA8N, GOLGA8R, GSTM3, GSTM4, GSTM5, GSTT2B, GTF2H2, GTF2H2C, H2BC15, H2BC8, HAUS4, HLA-A, HLA-C, HLA-DMA, HLA-DMB, HLA-DOB, HLA-DPB1, HLA-DQA1, HLA-DQA2, HLA-DQB1, HLA-DRB1, HLA-DRB5, HYAL3, IFIT5, IHO1, ITIH4, KANSL1, LIN52, LINC02798, LPCAT2, LRRC23, LRRC37A, LRRC37A2, LRRC61, LRWD1, LY6G5C, LYPD5, MAPDA, MARCHF8, MICA, MINDY4B, MMP2, MSRA, MTG1, MUC20, MYO15A, NAGA, NAIP, NBPF26, NBPF8, NDUFV1, NEIL2, NEK4, NME6, NOMO3, NOTCH2NLR, NPIPA1, NPIPA2, NPIPA3, NPIPA5, NPIPB12, NPIPB13, NSUN4, NUDT2, NUP88, NUTM2B, OCLN, OR2I1, OR7D2, OVCH2, PCDHA10, PCDHA11, PCDHA12, PCDHA8, PCDHA9, PCDHB11, PCDHB16, PCDHB8, PCDHGB2, PCDHGB4, PCOLCE, PILRB, PLGLB1, PMS2, POFUT2, POMZP3, PPM1M, PRDM6, PRH1, PROCA1, PRR4, PTAFR, PTGR2, PUS10, RBM6, RNF39, RPS23, RRN3, SAXO2, SCART1, SENP7, SERF1A, SERF1B, SH2B3, SLC25A20, SMDT1, SMN2, SNX21, SNX24, SPPL3, SRSF9, STAG3, STIMATE-MUSTN1, SUOX, TAB1, TAF1L, TAOK2, TAP2, TBC1D3C, TBC1D3D, TBC1D3L, TBX6, TCF19, TEKT3, TFR2, TLCD3B, TMEM116, TMEM248, TMEM80, TNFRSF13C, TOP3A, TOP6BL, TRAIP, TRIM26, TRIM4, TUBGCP4, TVP23B, TVP23C-CDRT4, TYW1, UPK3BL1, VN1R1, WASHC1, WASHC2C, WBP2NL, WDR55, WFDC3, WNT3, YBEY, ZCWPW1, ZDHHC24, ZFP14, ZNF132, ZNF146, ZNF177, ZNF232, ZNF273, ZNF304, ZNF404, ZNF417, ZNF419, ZNF529, ZNF548, ZNF559, ZNF577, ZNF584, ZNF585B, ZNF587, ZNG1A, ZSCAN16, ZSCAN23, ZSCAN26, ZSCAN31

Column: pgen.1008934.s008.xlsx-S4-Unnamed_5
Caption: **S4 Data**  Posterior probability for co-localization of genetic signals underlying two eGenes.(XLSX)  Click here for additional data file
Genes (241): A2M, ABCC6, ABCF1, ABHD12, ACOT8, ACTL6B, AGAP4, AGBL2, ALDH2, ALDOC, ANKLE2, ANKRD18A, AP3B2, ARHGAP27, ARHGEF5, ARL17A, ARL17B, AS3MT, ATF6B, ATG10, ATP5IF1, AZGP1, BOLA2-SMG1P6, BORCS7, BSPH1, BTN2A1, BTN3A2, C15orf40, C1orf50, C4A, C6orf136, CABP5, CACNA1D, CALB2, CAMKV, CD14, CDC25A, CDRT4, CFAP119, CHRFAM7A, CLEC18A, CLEC18C, CLRN1, COG4, CORO1B, COX19, CRHR1, CSNK1E, CTAGE4, CTSF, CYP17A1, CYP21A2, CYP2D6, CYP2D7, CYP4F12, DDT, DDTL, DDX42, DHX16, DNTTIP1, E2F3, ERBB3, FAAH, FAM193B, FAN1, GARIN1A, GLYCTK, GMPPB, GNL3, GOLGA6L4, GOLGA6L9, GOLGA8K, GOLGA8N, GOLGA8R, GSTM3, GSTM4, GSTM5, GSTT2B, GTF2H2, GTF2H2C, H2BC15, HAUS4, HFE, HLA-A, HLA-C, HLA-DMA, HLA-DMB, HLA-DOB, HLA-DPB1, HLA-DQA1, HLA-DQA2, HLA-DQB1, HLA-DRB1, HLA-DRB5, HYAL3, IFIT5, IHO1, ITIH4, KANSL1, LIN52, LPCAT2, LRRC23, LRRC37A, LRRC37A2, LRRC61, LRWD1, LY6G5C, LYPD5, MAPDA, MARCHF8, MICA, MINDY4B, MMP2, MSRA, MTG1, MUC20, MYO15A, NAGA, NAIP, NBPF26, NBPF8, NDUFV1, NEIL2, NEK4, NME6, NOMO3, NPIPA1, NPIPA2, NPIPA3, NPIPA5, NPIPB12, NPIPB13, NSUN4, NUDT2, NUP88, NUTM2B, OCLN, OR2I1, OR7D2, OVCH2, PCDHA10, PCDHA11, PCDHA12, PCDHA8, PCDHA9, PCDHB11, PCDHB16, PCDHB8, PCDHGB2, PCDHGB4, PCOLCE, PILRB, PLGLB1, PMS2, POFUT2, POMZP3, PPM1M, PRDM6, PRH1, PROCA1, PRR4, PTAFR, PTGR2, PUS10, RBM6, RNF39, RPS23, RRN3, SAXO2, SCART1, SENP7, SERF1A, SERF1B, SH2B3, SLC25A20, SMDT1, SMN2, SNX21, SNX24, SPPL3, SRSF9, STAG3, STIMATE-MUSTN1, SUOX, TAB1, TAF1L, TAOK2, TAP2, TAS2R14, TBC1D3C, TBC1D3D, TBC1D3L, TBX6, TCF19, TEKT3, TFR2, TLCD3B, TMEM116, TMEM248, TMEM80, TNFRSF13C, TOP3A, TOP6BL, TRAIP, TRIM26, TRIM4, TUBGCP4, TVP23B, TVP23C-CDRT4, TYW1, UPK3BL1, VN1R1, WASHC1, WASHC2C, WBP2NL, WDR55, WFDC3, WNT3, YBEY, ZCWPW1, ZDHHC24, ZFP14, ZNF132, ZNF146, ZNF177, ZNF232, ZNF404, ZNF417, ZNF419, ZNF529, ZNF548, ZNF559, ZNF577, ZNF584, ZNF585B, ZNF587, ZNG1A, ZSCAN16, ZSCAN23, ZSCAN26, ZSCAN31

Column: pgen.1008934.s011.xlsx-S7-Unnamed_6
Caption: **S7 Data**  eVariants associated with complex eye diseases and traits (Q-Value < 0.05).(XLSX)  Click here for additional data file
Genes (46): A2M, ABI3BP, ABLIM3, ACP2, AGBL2, ARHGAP27, ARHGAP28, ARHGEF7, BTN2A1, BTN3A2, CAMKV, CDC42BPA, COL8A2, CRHR1, ENO3, ENTPD5, EXOSC6, FAM228B, FOLH1, GAS7, H2BC15, HAUS4, HLA-C, HLA-DQA2, HLA-DQB1, HLA-DRB5, INVS, IRAK1BP1, KCNA4, KYAT3, LEKR1, LRP2, LRRC37A, LRRC37A2, MPHOSPH9, MPP7, NARS2, PILRA, PILRB, PTPRR, RCBTB1, SOHLH2, SRR, STON1-GTF2A1L, TTK, TULP1

Column: pgen.1008934.s011.xlsx-S7-Unnamed_7
Caption: **S7 Data**  eVariants associated with complex eye diseases and traits (Q-Value < 0.05).(XLSX)  Click here for additional data file
Genes (45): A2M, ABI3BP, ABLIM3, ACP2, AGBL2, ARHGAP27, ARHGAP28, ARHGEF7, BTN2A1, BTN3A2, CAMKV, CDC42BPA, COL8A2, CRHR1, ENO3, ENTPD5, EXOSC6, FAM228B, FOLH1, H2BC15, HAUS4, HLA-C, HLA-DQA2, HLA-DQB1, HLA-DRB5, INVS, IRAK1BP1, KCNA4, KYAT3, LEKR1, LRP2, LRRC37A, LRRC37A2, MPHOSPH9, MPP7, NARS2, PILRA, PILRB, PTPRR, RCBTB1, SOHLH2, SRR, STON1-GTF2A1L, TTK, TULP1

Column: pgen.1008934.s005.xlsx-S1-Unnamed_1
Caption: **S1 Data**  Independent eQTL signals (Q-Value < 0.05).(XLSX)  Click here for additional data file
Genes (2043): A2M, A2ML1, AANAT, ABCA13, ABCC6, ABCC9, ABCF1, ABHD12, ABHD15, ABI3BP, ABITRAM, ABLIM3, ACAA2, ACACB, ACADM, ACADS, ACBD7, ACCS, ACER3, ACKR2, ACO1, ACOT1, ACOT8, ACOX3, ACP2, ACP6, ACSS3, ACTL6B, ACTMAP, ACTN2, ACTR3B, ACTR8, ADA2, ADAM15, ADAM17, ADAM33, ADAMTS18, ADAMTS5, ADAMTS6, ADAMTS7, ADARB2, ADAT1, ADGRD1, ADHFE1, ADK, ADM, ADPRH, ADPRHL1, ADRB1, AEN, AFG1L, AFMID, AGA, AGAP4, AGAP9, AGBL1, AGBL2, AGL, AGT, AGTPBP1, AGTR1, AIRIM, AK2, AK7, AK8, AK9, AKAP3, AKIRIN2, AKR1C1, AKR1C2, AKR1E2, AKTIP, ALCAM, ALDH16A1, ALDH1A2, ALDH2, ALDH3B1, ALDH7A1, ALDH8A1, ALDOC, ALG8, ALPK2, ALPL, ALS2CL, AMER3, AMH, AMPD3, ANKH, ANKLE2, ANKMY1, ANKMY2, ANKRD10, ANKRD18A, ANKRD27, ANKRD31, ANKRD36B, ANKRD37, ANKRD45, ANKRD6, ANKRD65, ANKS6, ANO1, ANO5, ANO7, ANXA4, ANXA5, AOAH, AOX1, AP1G1, AP2B1, AP3B2, AP3S2, APAF1, APC2, APIP, APOBEC3G, APOL4, APPL2, AQP3, AQP5, ARFGAP3, ARG2, ARHGAP1, ARHGAP10, ARHGAP11A, ARHGAP12, ARHGAP18, ARHGAP25, ARHGAP27, ARHGAP28, ARHGEF10, ARHGEF10L, ARHGEF16, ARHGEF33, ARHGEF35, ARHGEF5, ARHGEF7, ARL16, ARL17A, ARL17B, ARL6IP5, ARMH3, ARMH4, ARNT2, ARPC2, ARPC5L, ARPIN, ARPP21, ARRDC4, ARSJ, ARTN, AS3MT, ASAH2, ASAH2B, ASAP3, ASB13, ASCC3, ASNSD1, ASRGL1, ATAD1, ATAD3B, ATF6B, ATF7IP, ATG10, ATIC, ATL2, ATP13A4, ATP1A4, ATP23, ATP2B4, ATP2C1, ATP2C2, ATP5F1E, ATP5IF1, ATP5MC1, ATP5MC2, ATP6V0E2, ATP6V1E2, ATP8A1, ATXN7L1, ATXN7L3B, AURKC, AVEN, AVPR1A, AZGP1, B3GALNT2, B3GALT1, B3GALT5, BANK1, BARD1, BCAS3, BCKDHA, BEND4, BEND6, BEND7, BEST1, BIRC7, BKGD, BLTP3A, BMP3, BMPR1A, BNIP1, BNIP2, BOK, BOLA3, BORCS5, BORCS7, BPHL, BROX, BRPF3, BSPH1, BSPRY, BTN2A1, BTN3A2, BTRC, C10orf143, C11orf98, C12orf60, C15orf40, C17orf100, C17orf75, C18orf54, C1QL4, C1QTNF1, C1orf115, C1orf141, C1orf174, C1orf226, C1orf50, C20orf203, C4A, C4orf33, C5AR1, C6orf136, C6orf163, C6orf62, C7, CA14, CABCOCO1, CABLES2, CABP5, CACHD1, CACNA1D, CACNG4, CACNG8, CALB2, CALM2, CALML4, CAMKV, CAMLG, CAPG, CAPS, CAPS2, CARD11, CARD19, CARD6, CARD8, CASP3, CASP7, CASP8, CAT, CATSPER2, CBLB, CBLN3, CBS, CC2D2A, CCAR2, CCDC110, CCDC122, CCDC127, CCDC136, CCDC154, CCDC163, CCDC169, CCDC170, CCDC171, CCDC174, CCDC30, CCDC32, CCDC40, CCDC57, CCDC66, CCDC68, CCDC81, CCDC82, CCDC92B, CCK, CCN3, CCNL2, CCNO, CCZ1, CCZ1B, CD14, CD207, CD24, CD302, CD40, CD47, CD55, CD6, CD82, CD9, CDC25A, CDC25B, CDC26, CDC37L1, CDC42BPA, CDCA7, CDCA7L, CDHR3, CDK10, CDK3, CDK5RAP3, CDKL2, CDKN1B, CDKN2AIP, CDKN3, CDRT4, CENPE, CENPF, CENPP, CENPV, CEP104, CEP192, CEP85, CERCAM, CERS5, CES1, CFAP119, CFAP161, CFAP206, CFAP210, CFAP251, CFAP410, CFAP418, CFAP96, CFAP97, CFDP1, CHAF1A, CHFR, CHMP1A, CHMP2B, CHMP3, CHPT1, CHRFAM7A, CHRNA3, CHRNB1, CHST15, CHST5, CHST8, CIAO3, CIART, CIB2, CIMIP2A, CIMIP6, CISD2, CKAP2, CKAP4, CLBA1, CLCC1, CLCNKB, CLDN10, CLDN3, CLEC18A, CLEC18B, CLEC18C, CLEC4F, CLHC1, CLIC5, CLMN, CLRN1, CLTCL1, CLUL1, CNGB3, CNIH1, CNIH3, CNKSR1, CNKSR3, CNMD, CNNM3, COA1, COG4, COL1A2, COL25A1, COL28A1, COL5A2, COL8A2, COLEC12, COLQ, COMMD10, CORO1B, CORO2B, CORO7, COX16, COX19, COX6B1, CPAP, CPE, CPNE1, CPNE2, CPNE8, CPSF1, CRACR2B, CREG1, CRHR1, CRYAA, CRYBG3, CRYM, CRYZ, CSGALNACT1, CSGALNACT2, CSNK1E, CSRP2, CSTB, CTDNEP1, CTNNAL1, CTSC, CTSF, CTSH, CTSK, CTSS, CWC22, CWF19L1, CXCL14, CXXC4, CYB5A, CYB5R2, CYB5R5, CYBRD1, CYP17A1, CYP21A2, CYP2C8, CYP2D6, CYP2E1, CYP2R1, CYP2W1, CYP46A1, CYP4F11, CYP4F12, CYP4V2, CYTH3, CZIB, D2HGDH, DAO, DAPK2, DBF4B, DCAKD, DCBLD2, DCDC2, DCHS1, DCLK3, DCST1, DCXR, DDHD1, DDO, DDT, DDTL, DDX10, DDX11, DDX42, DDX55, DDX59, DDX60, DDX60L, DECR2, DEF8, DEK, DEMA1, DENND10, DENND2A, DESI1, DGCR6, DGLUCY, DHCR7, DHFR, DHRS1, DHRS4L2, DHRS7B, DHX16, DIS3L, DISP1, DISP2, DISP3, DKK1, DLGAP2, DNA2, DNAAF3, DNAH17, DNAH6, DNAH9, DNAJC15, DNAJC18, DNAJC24, DNAJC6, DNALI1, DNER, DNLZ, DNMT3B, DNTTIP1, DOCK8, DOCK9, DOLPP1, DPEP1, DRC5, DRC8, DROSHA, DTD1, DTD2, DTYMK, DUSP14, DYNC2I1, DYNLT2B, DYNLT5, E2F3, E2F7, EBLN2, EBPL, ECE2, ECHDC3, ECI2, ECM1, EDN3, EED, EEF1AKMT2, EEF1AKMT3, EFCAB13, EFCAB6, EFHB, EFNB3, EHF, EIF2A, EIF2AK1, EIF2B2, EIF3C, EIF3CL, EIF4B, ELAPOR2, ELAVL1, ELMO3, ELP3, ELSPBP1, EMB, EMC4, EMCN, EME2, ENDOG, ENGASE, ENO3, ENOSF1, ENPP2, ENTPD5, EOGT, EPB41L4A, EPCAM, EPG5, EPHA10, EPHA3, EPHA8, EPN3, EPPK1, ERAP1, ERAP2, ERBB3, ERC1, ERCC2, ERCC3, ERGIC3, ERICH1, ERP27, ERP44, ERV3-1, ESPN, ETFDH, ETFRF1, ETNPPL, EXOC4, EXOG, EXOSC6, EXOSC8, EXPH5, EXT2, EXTL1, F11R, F13A1, F2R, F2RL1, FAAH, FADS1, FAHD1, FAM114A1, FAM149A, FAM153A, FAM174B, FAM184B, FAM187A, FAM193B, FAM20B, FAM221A, FAM228B, FAM241A, FAM47E, FAM47E-STBD1, FAN1, FBLL1, FBLN2, FBLN7, FBN2, FBP1, FBXL2, FBXO15, FBXO27, FBXO31, FBXO34, FBXO7, FECH, FES, FEV, FEZF1, FGF12, FGFBP3, FGFR4, FIGNL1, FILIP1, FIRRM, FKBP11, FKBP14, FKRP, FLACC1, FLNB, FLVCR1, FLYWCH1, FMNL2, FMO2, FN1, FN3KRP, FNDC9, FOLH1, FOXN2, FOXN4, FOXP2, FOXRED2, FRA10AC1, FREM2, FRMD3, FRRS1L, FRS3, FSD1L, FSIP2, FTCDNL1, FTO, FTSJ3, FUZ, FZD10, FZD6, GAA, GAB2, GABARAPL1, GABRA4, GABRA6, GABRR3, GADL1, GALNT13, GALNT16, GALR1, GARIN1A, GAS7, GASK1A, GATC, GATD3, GBP1, GBP3, GBP4, GCDH, GCOM1, GDF9, GEMIN7, GET1, GFM1, GFM2, GFOD2, GFRA1, GGCX, GIPR, GLCCI1, GLE1, GLI4, GLIPR1L2, GLRX5, GLYCTK, GMFB, GMNN, GMPPA, GMPPB, GNGT2, GNL3, GNMT, GOLGA3, GOLGA6L10, GOLGA6L4, GOLGA6L9, GOLGA7B, GOLGA8B, GOLGA8H, GOLGA8K, GOLGA8N, GOLGA8O, GOLGA8R, GOLPH3L, GPATCH1, GPATCH2, GPATCH4, GPBP1, GPC5, GPLD1, GPR108, GPR135, GPR146, GPR27, GPR63, GPR83, GPRIN3, GRB14, GRIN2A, GRPEL1, GSDMD, GSDME, GSTM1, GSTM2, GSTM3, GSTM4, GSTM5, GSTO1, GSTO2, GSTP1, GSTT2B, GTF2H2, GTF2H2C, GTF2H4, GTF2H5, GTF2IRD2, GTPBP10, GUCA1C, GYS1, H2BC15, H2BC8, H3-7, H6PD, HACD1, HADH, HAGH, HAPLN3, HAUS1, HAUS4, HDDC2, HDHD3, HEATR3, HEBP2, HELB, HELZ2, HERC4, HERC6, HFM1, HIBCH, HIC1, HLA-A, HLA-C, HLA-DMA, HLA-DMB, HLA-DOA, HLA-DOB, HLA-DPA1, HLA-DPB1, HLA-DQA1, HLA-DQA2, HLA-DQB1, HLA-DRB1, HLA-DRB5, HLCS, HLTF, HMBS, HMGXB3, HMOX1, HNMT, HNRNPH1, HPS4, HRC, HSD17B1, HSD17B12, HSPB1, HSPB8, HSPG2, HYAL1, HYAL3, HYCC1, HYDIN, ID4, IDO1, IER3IP1, IFI27L1, IFI27L2, IFIT1, IFIT5, IFITM3, IFNLR1, IFT122, IFT38, IFT74, IGFL4, IGFLR1, IGHMBP2, IGSF5, IGSF9B, IHO1, IKBIP, IKBKB, IKZF2, IL17RA, IL20RA, IL22RA1, IMMT, INPP5B, INPP5E, INTS1, INTS4, INVS, IP6K3, IPCEF1, IPO8, IQCB1, IQCN, IQGAP1, IRAG2, IRAK1BP1, IRF3, IRF5, IRF6, ISL2, ITGA4, ITGA6, ITGA8, ITGB3BP, ITIH4, JAKMIP3, JPT1, KALRN, KANK4, KANSL1, KASH5, KBTBD12, KCNA4, KCNF1, KCNIP1, KCNIP2, KCNIP3, KCNJ10, KCNJ12, KCNJ5, KCNJ8, KCNK1, KCNK3, KCNMB4, KCNN4, KCTD10, KCTD12, KCTD8, KDELR2, KHDRBS2, KHK, KIAA0319, KIAA1671, KIF15, KIF16B, KIF25, KIF6, KIRREL1, KLHL14, KLHL27, KLHL31, KLHL42, KLHL7, KLK10, KLKB1, KLRG1, KNOP1, KNSTRN, KNTC1, KRT23, KRT39, KRT40, KTN1, KYAT3, L3HYPDH, LAMTOR3, LARS2, LAT, LBH, LBHD1, LCA5L, LCNL1, LCP1, LDAF1, LDAH, LDHAL6A, LEF1, LEFTY1, LEFTY2, LEKR1, LEPR, LHFPL6, LIAT1, LIG3, LIG4, LILRB3, LIN52, LINC02798, LINGO1, LINGO2, LIPT1, LMBRD1, LMNB1, LMO7, LMOD3, LOC105379199, LOC122455342, LOC122539214, LOC400499, LONP1, LONP2, LONRF2, LPCAT2, LPIN1, LRBA, LRCH1, LRIT2, LRP2, LRPAP1, LRRC1, LRRC23, LRRC34, LRRC37A, LRRC37A2, LRRC4C, LRRC56, LRRC61, LRRC74B, LRRIQ3, LRRK2, LRRTM4, LRTM1, LRWD1, LSG1, LSM1, LSM8, LSMEM1, LTBP1, LTBP4, LTF, LXN, LY6G5C, LY6H, LYPD5, LYRM9, LYSMD4, LYZ, M6PR, MADCAM1, MAEA, MAEL, MAGI3, MAL2, MAML2, MAN2B2, MAP1B, MAP2K1, MAP2K5, MAP2K6, MAP3K20, MAP3K7CL, MAP4K1, MAPDA, MAPK10, MAPK13, MAPKAPK5, MARCHF8, MARK3, MASTL, MCC, MCFD2, MDH1B, MED15, MED17, MED23, MEIS3, MERTK, MESP2, METRNL, METTL16, METTL18, METTL22, METTL2B, METTL8, MFAP5, MFN1, MGARP, MGMT, MGRN1, MGST3, MICA, MICU1, MIMS2, MINDY4B, MIOS, MIPEP, MIS12, MITD1, MKRN2, MLLT6, MMD, MMP16, MMP17, MMP2, MMP24OS, MMRN1, MMUT, MNDA, MOCOS, MOK, MON1B, MORN4, MOV10L1, MPHOSPH6, MPHOSPH9, MPP7, MPPED2, MRE11, MRFAP1L1, MRFAP1L2, MRI1, MRLN, MRM2, MRNIP, MRPL10, MRPL14, MRPL15, MRPL21, MRPL23, MRPL34, MRPL43, MRPL48, MRPS10, MRPS9, MS4A14, MS4A7, MSH3, MSL1, MSRA, MT1E, MT1X, MTCL1, MTERF4, MTFR1L, MTG1, MTG2, MTHFD1, MTMR2, MTMR7, MTNAP1, MTO1, MTRES1, MTREX, MTRF1L, MTTP, MUC20, MXRA7, MYH11, MYH15, MYLK4, MYO15A, MYO15B, MYO1D, MYO1H, MYO5C, MYOF, MYOM2, MYPN, MYPOP, MYZAP, NAAA, NAALAD2, NAGA, NAIP, NANOS1, NAPB, NAPRT, NARS2, NAT16, NAXE, NBPF1, NBPF11, NBPF26, NBPF3, NBPF8, NCAPG2, NCAPH, NCMAP, NDNF, NDRG1, NDUFA10, NDUFA6, NDUFA7, NDUFAF4, NDUFAF7, NDUFB5, NDUFV1, NDUFV3, NEB, NECAB2, NEDD4, NEIL2, NEK11, NEK4, NEK5, NELFCD, NEMP1, NFX1, NHLH2, NICN1, NIPAL1, NIPSNAP1, NIPSNAP2, NLRP2, NME4, NME5, NME6, NMRK1, NMT1, NMT2, NMUR1, NOA1, NOC3L, NOM1, NOMO3, NOS2, NOSTRIN, NOTCH2NLR, NPC1, NPFFR2, NPHP3, NPHS1, NPIPA1, NPIPA2, NPIPA3, NPIPA5, NPIPB12, NPIPB13, NPIPB2, NPLOC4, NPNT, NPR3, NPRL3, NPVF, NPY1R, NQO2, NRBF2, NRG4, NRIP3, NRM, NRSN1, NSA2, NSUN2, NSUN4, NSUN6, NT5C3B, NT5DC3, NTAQ1, NTN4, NTN5, NTRK1, NUDT13, NUDT2, NUP107, NUP210, NUP42, NUP85, NUP88, NUSAP1, NUTM2A, NUTM2B, NUTM2E, OAF, OCEL1, OCLN, ODF2, OLFML2B, ONECUT1, OPRD1, OR2I1, OR2L13, OR2L2, OR3A2, OR7D2, ORMDL1, OSCP1, OSGEP, OSGIN2, OTUB2, OTUD3, OVCH2, OXTR, P2RX7, P2RY1, PA2G4, PAAF1, PACRG, PACRGL, PADI2, PAFAH2, PAH, PALMD, PANX1, PAPOLA, PAQR3, PAQR6, PAQR8, PAQR9, PARD6G, PARVB, PASK, PAX8, PCDHA10, PCDHA11, PCDHA12, PCDHA13, PCDHA8, PCDHA9, PCDHB11, PCDHB16, PCDHB8, PCDHGA1, PCDHGA6, PCDHGB2, PCDHGB4, PCGF3, PCM1, PCMTD1, PCOLCE, PCOLCE2, PCP4, PCSK4, PDCD11, PDCD6, PDCD6IP, PDCD7, PDE1A, PDE2A, PDE5A, PDZD2, PDZD8, PDZRN4, PEBP4, PELI1, PEPD, PEX11A, PEX2, PEX5, PEX6, PEX7, PGGHG, PGM5, PGR, PHACTR4, PHLDB2, PHLDB3, PHYH, PI4K2B, PIGN, PIGS, PIGZ, PIK3R3, PILRA, PILRB, PITRM1, PIWIL2, PKD1L1, PKD2, PKDCC, PKHD1, PKP1, PLA2G6, PLAAT1, PLBD1, PLEKHH1, PLGLB1, PLGLB2, PLIN1, PLLP, PLPP2, PLSCR1, PLSCR4, PLXDC2, PLXNB2, PMS2, PNMA1, PNMA8A, PNPLA7, PNRC2, POC1B, PODXL2, POFUT2, POGLUT3, POGZ, POLE3, POLI, POLM, POLR1A, POLR1B, POLR1E, POLR2D, POLR2I, POMZP3, PPARA, PPIC, PPIE, PPIL3, PPM1M, PPP1R21, PPP1R3B, PPP1R3G, PPP2R5A, PPP3CC, PPP4R1, PRDM6, PRELID3A, PRH1, PRIMPOL, PRKCQ, PRLHR, PRMT2IP, PRMT6, PRMT7, PROCA1, PRODH, PROSER1, PRPH2, PRPSAP1, PRPSAP2, PRR11, PRR4, PRR5L, PRSS12, PRXL2A, PRXL2B, PSAT1, PSD, PTAFR, PTCD1, PTDSS2, PTGFR, PTGIS, PTGR1, PTGR2, PTGS1, PTK2, PTK2B, PTPN18, PTPN3, PTPRF, PTPRJ, PTPRR, PUS10, PWP2, PXDC1, PXK, PYROXD2, QDPR, QPCT, QRICH2, QRSL1, QTGAL, RAB17, RAB27A, RAB38, RAB3IP, RAB40B, RABGEF1, RAD17, RAD50, RAF1, RALGAPA1, RAP2B, RARRES1, RASA3, RASA4B, RASGEF1C, RASL10A, RBBP4, RBFA, RBL2, RBM18, RBM20, RBM6, RBP1, RBPMS2, RCAN3, RCBTB1, RCCD1, RECQL, RECQL4, REELD1, REEP1, REST, RET, RETSAT, RFC4, RFLNB, RFT1, RGMA, RGPD1, RGPD3, RGPD4, RGPD8, RGR, RGS14, RGS6, RHCE, RHOBTB1, RHOBTB3, RHOD, RIIAD1, RILPL2, RIMS1, RIPK2, RLBP1, RMDN2, RNASE3, RNASEH2B, RNASEL, RNF144A, RNF182, RNF183, RNF19A, RNF212, RNF213, RNF39, RNLS, RNPEP, RP9, RPA2, RPH3AL, RPL12, RPL26L1, RPL35, RPL36AL, RPL37, RPL9, RPN1, RPS18, RPS20, RPS23, RPS26, RPS3, RPS7, RPS9, RRAGA, RRAGD, RRN3, RRP1B, RRP7A, RSPH1, RSPH14, RSPO4, RSU1, RTN1, RTRAF, RWDD2B, RYR1, S100A10, S100B, SAAL1, SACK1F, SALL1, SALL4, SAMD12, SATB2, SAXO2, SAYSD1, SCART1, SCG2, SCG3, SCIN, SCN5A, SCN9A, SCP2, SCRG1, SCRN2, SDC2, SDCCAG8, SDHAF4, SDHC, SDSL, SEC14L3, SEC14L4, SEC14L6, SEC23B, SEC63, SEMA3A, SEMA3C, SEMA3E, SENP7, SEPTIN12, SEPTIN2, SEPTIN4, SERF1A, SERF1B, SERPINA3, SERPINB6, SERPINF1, SERPINF2, SESN1, SETD1A, SETD4, SETD9, SF3B5, SFMBT2, SFRP4, SFXN4, SGMS1, SH2B2, SH2B3, SH2D2A, SH3BGR, SH3PXD2B, SH3RF3, SHISAL1, SHLD3, SHPK, SHROOM3, SIK1, SIRAL2, SIRPB1, SIX2, SKA2, SKIC2, SKOR1, SLA, SLC10A4, SLC12A4, SLC13A2, SLC15A3, SLC1A4, SLC22A15, SLC22A5, SLC25A16, SLC25A20, SLC25A25, SLC25A26, SLC25A27, SLC25A34, SLC25A38, SLC25A39, SLC25A41, SLC25A51, SLC27A6, SLC2A14, SLC2A9, SLC35E2B, SLC35E4, SLC35F2, SLC35F4, SLC35F6, SLC35G1, SLC41A1, SLC44A3, SLC46A1, SLC46A3, SLC47A1, SLC4A10, SLC4A3, SLC5A6, SLC66A2, SLC68A1, SLC71A2, SLC7A10, SLC7A9, SLC9A2, SLC9D1, SLCO5A1, SLFN5, SLIRP, SLIT3, SLMAP, SLN, SLX9, SMARCA5, SMARCAD1, SMC2, SMCO4, SMDT1, SMG5, SMIM19, SMIM20, SMIM36, SMIM38, SMIM8, SMN2, SMU1, SNAP29, SNAPC1, SNAPC5, SNORC, SNRNP25, SNRPD2, SNX19, SNX21, SNX24, SNX25, SNX32, SOHLH2, SORT1, SOX15, SOX5, SP1, SPAG7, SPAG8, SPARC, SPATA20, SPATA6L, SPATA7, SPATC1L, SPC25, SPDYE18, SPEM2, SPMIP5, SPMIP8, SPPL3, SPSB2, SRD5A3, SRGAP2C, SRI, SRL, SRR, SRSF9, SSC5D, SSH2, SSTR1, ST3GAL4, ST6GAL2, ST6GALNAC2, ST7L, STAG3, STAP2, STARD3, STARD4, STEAP1, STEAP2, STIMATE-MUSTN1, STK17A, STK32C, STK33, STK39, STON1-GTF2A1L, STOX1, STRC, STT3A, STXBP3, STXBP4, STYXL1, STYXL2, SULF2, SULT1A1, SULT1A4, SUMF1, SUOX, SURF1, SURF6, SUSD1, SUSD5, SVBP, SVIP, SYBU, SYCE1, SYCE1L, SYCP2L, SYN2, SYNDIG1L, SYNE2, SYNJ1, SYT10, SYT17, SYTL2, TAB1, TACC3, TADA1, TAF12, TAF1A, TAF1C, TAF1L, TAGLN, TAGLN2, TAMM41, TAOK2, TAP2, TAPT1, TAS2R4, TAX1BP1, TBC1D2, TBC1D3, TBC1D3C, TBC1D3D, TBC1D3L, TBCD, TBCK, TBX6, TC2N, TCEA3, TCERG1L, TCF19, TCF7, TCFL5, TCP10L, TCTN2, TCTN3, TDP1, TDRD3, TDRD5, TDRD6, TDRD9, TEAD3, TEKT3, TEN1, TERF2, TESMIN, TEX14, TFAM, TFB1M, TFPI, TFR2, TGM1, THBS2, THG1L, THNSL2, THOC3, TIGAR, TIGD6, TIMM23B, TIPIN, TIPRL, TJP2, TLCD3B, TLR1, TM2D3, TMBIM4, TMBIM6, TMC4, TMC7, TMEM116, TMEM132B, TMEM135, TMEM176A, TMEM18, TMEM186, TMEM216, TMEM220, TMEM229B, TMEM231, TMEM242, TMEM244, TMEM245, TMEM248, TMEM268, TMEM50B, TMEM71, TMEM80, TMEM9, TMIE, TMT1B, TMTC4, TMX1, TNFAIP2, TNFRSF13C, TNNI3K, TNNT2, TOGARAM2, TOMM6, TOMM7, TOP3A, TOP6BL, TOR1A, TPGS2, TPH1, TPM2, TPM4, TPMT, TPPP, TPST2, TRAF1, TRAIP, TRAK2, TRAP1, TRAPPC12, TRAPPC4, TRDMT1, TRDN, TRIB2, TRIB3, TRIM22, TRIM26, TRIM35, TRIM4, TRIM58, TRIM65, TRIM66, TRIT1, TRMT10B, TRMT61B, TRMT9B, TRPC6, TRPM1, TRPV2, TRPV3, TRUB1, TSC22D2, TSFM, TSGA10, TSPAN10, TSPAN11, TSPAN12, TSPAN2, TSPEAR, TSPYL5, TSTD1, TSTD3P, TTC12, TTC23, TTC3, TTC31, TTC34, TTC38, TTC9, TTF2, TTK, TTL, TTLL11, TTLL12, TTLL6, TUBA1C, TUBG2, TUBGCP4, TULP1, TULP3, TULP4, TUT4, TVP23B, TVP23C, TVP23C-CDRT4, TXLNB, TYMS, TYW1, TYW1B, U2AF1, U2AF1L4, UAP1L1, UBAC1, UBXN2B, UCP2, UFSP2, UGDH, UGT3A1, ULK2, ULK4, UPK3BL1, UQCR10, UROS, USP30, USP40, USP44, USP5, USP53, USP6, UTP4, UVSSA, VAMP2, VAMP5, VAPB, VARS2, VAV2, VAV3, VCAM1, VCF1, VCPKMT, VGLL3, VIPAS39, VIPR2, VMAC, VN1R1, VPREB3, VPS11, VPS35, VPS36, VPS37C, VPS53, VPS8, VRK3, VSX1, VTI1B, VWC2, WAPL, WARS2, WASHC1, WASHC2A, WASHC2C, WASHC4, WBP2NL, WDCP, WDR11, WDR18, WDR41, WDR5, WDR55, WDR5B, WDR72, WDR86, WDR93, WDR97, WDSUB1, WFDC10B, WFDC3, WFIKKN1, WIPI1, WNK4, WNT10A, WNT3, WNT5A, WRNIP1, WWC1, XKR4, XKR9, XPC, XRCC1, XRCC2, XRRA1, XYLB, YBEY, YBX3, YEATS2, YJEFN3, YKT6, YWHAH, YWHAZ, ZBTB38, ZC3H13, ZCWPW1, ZDHHC11, ZDHHC11B, ZDHHC21, ZDHHC24, ZDHHC6, ZFP1, ZFP14, ZFP69, ZFYVE19, ZKSCAN1, ZMYND12, ZNF100, ZNF107, ZNF124, ZNF132, ZNF135, ZNF146, ZNF155, ZNF177, ZNF181, ZNF19, ZNF208, ZNF232, ZNF233, ZNF257, ZNF266, ZNF268, ZNF273, ZNF286A, ZNF304, ZNF320, ZNF333, ZNF34, ZNF385B, ZNF385D, ZNF391, ZNF404, ZNF417, ZNF419, ZNF425, ZNF438, ZNF441, ZNF497, ZNF500, ZNF514, ZNF519, ZNF525, ZNF528, ZNF529, ZNF534, ZNF548, ZNF559, ZNF577, ZNF584, ZNF585B, ZNF587, ZNF589, ZNF597, ZNF600, ZNF608, ZNF613, ZNF626, ZNF641, ZNF660, ZNF669, ZNF682, ZNF713, ZNF717, ZNF718, ZNF738, ZNF761, ZNF765, ZNF77, ZNF777, ZNF786, ZNF83, ZNF880, ZNF891, ZNG1A, ZNG1B, ZNG1C, ZNG1E, ZP3, ZSCAN16, ZSCAN18, ZSCAN21, ZSCAN23, ZSCAN26, ZSCAN31, ZWINT, ZXDC
